Source: Rummagene, which extracts columns of genes from supplementary tables. Genes are given as human symbols even where the study used another organism, and not in the table's order.

Genes (109): AGO2 ALAS2 ALKBH1 ALKBH3 ALKBH5 ALYREF APAF1 CAV1 CBLL1 CCNB1 CD34 CDK1 CDKN2A CYFIP1 DCP2 DCPS DNMT1 DNMT3A DNMT3B DXO EIF1 EIF3D EIF4A1 EIF4E EIF4E2 EIF4E3 EIF4G1 EIF4G3 ELAVL1 ENO1 EPO FLI1 FMR1 FOXM1 GATA1 GATA2 GEMIN5 GFI1B HNRNPA2B1 HNRNPC IFIT5 IGF2BP1 IGF2BP2 IGF2BP3 IGFBP1 IGFBP2 IGFBP3 IPO8 JUN JUNB JUND LARP1 LDB2 LRPPRC LSM1 MATR3 METTL1 METTL14 METTL16 METTL3 MYLK NCBP1 NCBP2 NOP2 NSUN2 NSUN3 NSUN4 NSUN5 NSUN6 NSUN7 NUDT10 NUDT11 NUDT12 NUDT16 NUDT3 NUDT4 PABPC1 PARN PHAX RBM15 RBM15B RBMX RRAS RRP8 SNUPN SOX2 SPI1 TAL1 TET1 TET2 TET3 TGS1 TNS1 TRDMT1 TRMT10C TRMT6 TRMT61A WDR4 WFS1 WTAP XPO1 YBX1 YTHDC1 YTHDC2 YTHDF1 YTHDF2 YTHDF3 ZC3H13 ZNF217
Column: 12672_2024_1530_MOESM3_ESM.xlsx-Table_S1-Gene; 12672_2024_1530_MOESM3_ESM.xlsx-Table_S3-RNA_methylation

Genes (24): ACTB ACTN4 CAPZB CD2AP DSTN FLNA FLNB GYS1 INF2 IQGAP1 LRPPRC MYH10 MYH9 MYL6 NCKAP1 NDUFA11 NDUFS1 NUBPL OXSM PDLIM1 RPN1 SLC3A2 SLC7A11 TLN1
Column: 12672_2024_1530_MOESM3_ESM.xlsx-Table_S2-Gene; 12672_2024_1530_MOESM3_ESM.xlsx-Table_S3-Disulfidptosis

Paper: PMC11550309
